Paper: PMC9999529
Source: Rummagene, which extracts columns of genes from supplementary tables. Genes are given as human symbols even where the study used another organism, and not in the table's order.

Column: 12916_2023_2807_MOESM1_ESM.docx-0-Antibody
Genes (6): A2M KDR PCNA PECAM1 TJP1 VEGFA
